Source: Rummagene, which extracts columns of genes from supplementary tables. Genes are given as human symbols even where the study used another organism, and not in the table's order.

Genes (202): ALYREF, ANKRD18B, ANXA2, AP1S3, ARFGEF3, ARHGEF39, ASF1B, ATAD2, ATR, AURKA, AURKB, BIRC5, BLM, BORA, BUB1, BUB1B, CCDC150, CCNA2, CCNB1, CCNB2, CCNE2, CCNF, CCT5, CDC20, CDC25C, CDC45, CDCA2, CDCA3, CDCA5, CDCA7, CDCA8, CDK1, CDKN3, CENPA, CENPE, CENPF, CENPI, CENPN, CENPU, CEP55, CHEK1, CHRNA5, CIT, CKAP2L, CKMT1B, CLSPN, CMTM4, COX5A, CUL2, DCDC2, DDX11, DEPDC1, DEPDC1B, DIAPH3, DKC1, DLGAP5, DNMT1, DNMT3B, DSN1, DTL, E2F8, ECT2, ELF3, ELOVL7, ERBB3, ERCC6L, ESCO2, ESPL1, ETV4, EXO1, EZH2, FANCA, FANCD2, FANCI, FBXO5, FDPS, FEN1, FOXM1, FSD1L, GAS2L3, GINS4, GLDC, GSTCD, GTSE1, H4C3, HELLS, HJURP, HMGA2, HMGB3, HMMR, IGF2BP3, INAVA, IQGAP3, JPT1, KIF14, KIF15, KIF18A, KIF18B, KIF20A, KIF22, KIF23, KIF2C, KIF4A, KIFC1, KNL1, KNSTRN, KNTC1, L1CAM, LMNB1, LRP2, MAL2, MCM10, MCM2, MEIOC, MELK, MKI67, MREG, MRPS35, MTFR2, MTIF2, MYBL2, MYO5C, NARS1, NCAPG, NCAPG2, NDC80, NEIL3, NEK2, NIPA1, NOP2, NOP58, NUF2, NUP205, NUP210, NUSAP1, OCLN, OIP5, ORC6, PARD6B, PBK, PCLAF, PLK1, PLK2, PLS1, POLQ, PRC1, PRKDC, PTPN3, RAB3IP, RAB5IF, RACGAP1, RAD18, RAD51, RAD51AP1, RAD54L, RASEF, RBL1, RCAN3, RRM2, RUMY4, SEMA4D, SGO1, SH3RF2, SHCBP1, SKA1, SKA3, SLC25A10, SLC29A2, SLC5A1, SPAG1, SPC24, SPC25, SRFBP1, SRPK1, SSX2IP, TACC3, TDRKH, TEC, TICRR, TIMELESS, TK1, TMPRSS4, TNNC1, TNNT1, TPD52, TPD52L1, TPX2, TRIP13, TSPAN13, TTK, TUBA1C, TYMS, UBE2C, UBE2T, WDR62, WWC1, YEATS4, ZDHHC13, ZDHHC23, ZNF695, ZWINT, ZYG11A
Column: 1757-2215-6-61-S3.xlsx-Table_Supplementary_S2_txt-Gene_Symbol
Caption: genes for exon analysis were: false discovery ratio (FDR) < 0.05 and fold change >**3**  Additional file 3Table of significantly over-expressed genes with potential alternative splicing  Click here for file

Genes (848): A2M, AARSD1, AASS, ABCA10, ABCA6, ABCA8, ABCA9, ABCC9, ABCG2, ABI3BP, ACSM2A, ACSS3, ACTA2, ACTC1, ACTG2, ADAMTS12, ADAMTS16, ADAMTS18, ADAMTS2, ADAMTS4, ADCY5, ADGRA2, ADGRD1, ADGRF5, ADGRL4, ADH1B, AEBP1, AFAP1, ALDH3A1, AMDHD2, AMHR2, ANGPT2, ANGPTL1, ANGPTL2, ANK2, ANKS1B, ANLN, ANTXR1, ANTXR2, ANXA6, AOC3, AOX1, APBB2, APOD, ARC, ARFGEF3, ARHGAP11A, ARHGAP11B, ARHGAP25, ARHGAP28, ARHGAP31, ARHGAP6, ARHGEF25, ARHGEF6, ARMCX1, ARMH4, ARRDC3, ASF1B, ASPM, ASPN, ATAD2, ATAD5, ATF3, ATRN, ATRNL1, AURKA, AURKB, AVPI1, BAIAP2L1, BEX2, BGN, BIRC5, BLM, BMP6, BMPR1B, BNC2, BOC, BORA, BRCA1, BRCA2, BRIP1, BST2, BTG2, BUB1, BUB1B, C11orf71, C1QA, C1QB, C1QC, C1QTNF1, C1QTNF7, C1R, C1S, C1orf162, C3AR1, C4A, C5AR1, C7, CACNA1H, CACNA2D4, CACNB2, CALB2, CALCRL, CALD1, CAMK1G, CAMK2N1, CASQ2, CCBE1, CCDC185, CCDC3, CCDC69, CCDC80, CCDC88C, CCN1, CCN4, CCNA2, CCNB1, CCNB2, CCNE2, CCR6, CD14, CD163, CD200, CD22, CD248, CD302, CD34, CD53, CD55, CD74, CD93, CD99, CDC20, CDC25C, CDC45, CDC6, CDCA2, CDCA3, CDCA4, CDCA5, CDCA7, CDCA8, CDH11, CDH23, CDH3, CDH5, CDK1, CDKN3, CDON, CEBPD, CELF2, CENPA, CENPE, CENPF, CENPI, CENPK, CENPL, CENPN, CENPU, CENPW, CEP55, CFH, CFHR1, CFI, CGNL1, CHEK1, CHL1, CHMP4C, CHRNA5, CHST15, CILP, CIP2A, CIRBP, CIT, CKAP2, CKAP2L, CKMT1A, CKS1B, CKS2, CLDN11, CLEC2B, CLIC2, CLSPN, CLSTN2, CMKLR2, CNN1, CNTN1, CNTNAP2, COL14A1, COL15A1, COL16A1, COL1A1, COL1A2, COL5A1, COL6A1, COL6A2, COL6A3, COLEC12, COPZ2, CORO2B, COX7B, CPE, CPQ, CPXM1, CPXM2, CPZ, CRIPTO, CRISPLD2, CSDC2, CSF1R, CSRNP1, CSRP1, CTSK, CTSO, CXCL12, CYBB, CYP11A1, CYP19A1, CYP39A1, CYTIP, CYYR1, DAB2, DACT1, DARS2, DCDC2, DCHS1, DCN, DDIAS, DDR2, DENND2B, DEPDC1, DEPDC1B, DEPP1, DES, DIAPH3, DIPK2B, DIRAS3, DLG2, DLGAP5, DLK1, DMD, DNA2, DNAAF8, DNAJB4, DNAJC8, DPEP3, DPYSL3, DSN1, DTL, DUSP1, DUSP15, E2F8, EBF1, ECM2, ECT2, EDNRA, EDNRB, EEF2K, EFCAB12, EFEMP1, EFEMP2, EGFLAM, EGR1, EGR2, EGR3, EHD2, ELMO1, ELN, ELOVL7, EMCN, EMILIN1, ENG, ENPP2, ENPP6, ENTPD1, EPCIP, EPHA5, ERCC6L, ERG, ESCO2, ESPL1, EVC, EXO1, EXPH5, EZH2, F13A1, F8, FAM111B, FAM13C, FAM228A, FAM53C, FANCB, FANCD2, FANCI, FAXDC2, FBLN5, FBN1, FBXL7, FCER1G, FCGR2A, FCGR2C, FCGR3A, FCRL4, FDPS, FEN1, FGF7, FGL2, FHL2, FIBIN, FILIP1L, FKBP7, FLRT2, FLT1, FMO1, FMO2, FMOD, FN1, FNDC1, FNDC4, FOLR2, FOS, FOSB, FOXM1, FPR1, FRY, FRZB, FSHR, FXYD1, FXYD6, GAB1, GABRG1, GADD45B, GAS2L3, GASK1B, GATA4, GATM, GEM, GEN1, GFPT2, GGT5, GIMAP5, GINS1, GINS2, GJA5, GLI3, GLIPR1, GLT8D2, GNA14, GNG2, GPC6, GPR183, GPRASP1, GPRASP2, GPSM2, GPX3, GREB1, GRK5, GSTM5, GXYLT2, GYPC, H2AC13, H2AC4, H3C2, H3C4, H4C3, HBA1, HBA2, HBB, HCLS1, HDHD2, HEG1, HELLS, HEPH, HJURP, HLA-DPA1, HLA-DPB1, HLA-DQA1, HLA-DRA, HLA-DRB3, HLA-DRB4, HLF, HMGB3, HMMR, HP, HS3ST1, HSD11B1, HSPA6, HSPB6, HSPB8, HTRA1, HTRA2, ICAM1, IFI16, IFI44L, IFI6, IFITM1, IFNA1, IGF1, IGF2, IGF2BP3, IGFBP2, IGFBP4, IGFBP5, IGK, IL33, INHA, INHBA, INMT, INSR, IQGAP3, IRAG1, ISLR, ITGA11, ITGA5, ITGA9, ITGBL1, ITIH5, ITM2A, ITPR1, ITPRIP, JAM3, JCAD, JUN, JUNB, KANK2, KCND2, KCNE4, KCNMB1, KCNT2, KDR, KIF11, KIF14, KIF15, KIF18A, KIF20A, KIF20B, KIF23, KIF26A, KIF2C, KIF4A, KIF4B, KIFC1, KLF4, KLF9, KLHDC8A, KLHL4, KNL1, KNSTRN, KNTC1, KPNA2, LAMA2, LAMA4, LAMP5, LAPTM5, LAYN, LBH, LDB2, LHFPL6, LHX9, LMNB1, LMOD1, LPAR6, LPL, LRP1, LRRC17, LRRC2, LRRC32, LTBP2, LTBP3, LTBP4, LTF, LUM, LYVE1, LYZ, MAD2L1, MAMDC2, MAML3, MAN1A1, MAN1C1, MAOB, MAPK10, MATN2, MCAM, MCC, MCM10, MCM4, MCM8, MEAF6, MEDAG, MEF2C, MELK, MEN1, MFAP4, MGP, MIX23, MKI67, MMP19, MMP2, MPEG1, MRC1, MRC2, MREG, MRGPRF, MT1A, MT1E, MT1G, MT1M, MT1X, MT2A, MTFR2, MX1, MX2, MYBL2, MYCT1, MYH11, MYL9, MYLK, MYOCD, NAP1L3, NBL1, NCAM1, NCAPD2, NCAPG, NCAPG2, NCAPH, NCKAP1L, NDC1, NDC80, NDNF, NDP, NDRG2, NEIL3, NEK2, NEXN, NFATC4, NFIL3, NFIX, NID1, NIPA1, NKX2-1, NLGN4X, NMRAL1, NPEPPS, NQO1, NR1H4, NR4A1, NR4A2, NR4A3, NR5A1, NRK, NRP1, NRP2, NSG1, NTRK2, NUDT16L1, NUF2, NUPR1, NUSAP1, NYNRIN, OCLN, ODAM, OGN, OIP5, OLFML1, OLFML3, OMD, OR10AD1, OR52R1, ORC1, ORC6, P4HA3, PABPC5, PALLD, PAOX, PARD6B, PARM1, PARPBP, PBK, PBX3, PCLAF, PCOLCE, PDE1B, PDE7B, PDGFD, PDGFRA, PDGFRB, PDK4, PDLIM3, PDPN, PDZRN3, PDZRN4, PECAM1, PEG3, PER1, PGM5, PIK3IP1, PIM1, PLA2G2A, PLA2G5, PLAT, PLCL1, PLCXD3, PLK1, PLK4, PLN, PLP1, PLPP3, PLS1, PLSCR4, PLTP, PLXDC1, PLXDC2, PLXNA4, PLXNC1, PMP22, PNRC1, PODN, POLE2, POLQ, PON3, POSTN, PPM1K, PPP1R15A, PRC1, PRDM1, PRELP, PRG4, PRKAR2B, PRKG1, PROK1, PROS1, PROX1, PRR11, PRRG4, PRRX1, PSAT1, PSD3, PTCH2, PTGIS, PTGS2, PTPN3, PTTG1, PWWP3B, RAB31, RAB3IP, RACGAP1, RAD51, RAD51AP1, RAI14, RARRES2, RASEF, RASGRF2, RASL11B, RBM42, RBMS3, RBP1, RCAN2, RCN3, REM2, REN, RERG, RFC4, RFTN1, RFTN2, RGS1, RGS2, RGS4, RGS7BP, RHOB, RHOJ, RNASE1, RNASE6, RNF122, ROR2, RRM2, RTN4IP1, RUMY4, RYR2, SACK1D, SCD5, SCN7A, SCRN1, SCUBE1, SELE, SELENOP, SELP, SEMA3C, SEMA6D, SERPINA5, SERPINE1, SERPINF1, SERPING1, SESN3, SFRP4, SGCD, SGK1, SGO1, SH3D19, SHCBP1, SHPRH, SIDT2, SIGLEC11, SIGLEC16, SIK1, SIRT4, SKA1, SKA3, SLC15A3, SLC17A8, SLC18A2, SLC24A3, SLC29A2, SLC2A14, SLC2A3, SLC40A1, SLC5A1, SLC6A6, SLC7A8, SLC9A9, SLIT3, SMC2, SMC4, SMOC2, SNCAIP, SNRPG, SOCS3, SOHLH1, SPAG5, SPANXN2, SPARC, SPARCL1, SPC25, SPDL1, SPON2, SPSB1, SRPX2, SSPN, ST3GAL4, STAB1, STAR, STAT5A, STEAP4, STIL, STOM, STON1-GTF2A1L, STRBP, STXBP5L, SULF1, SULT1C4, SVIL, SYNPO2, SYTL4, TACC3, TAFA2, TAGLN, TBL3, TBX3, TBX5, TCEA3, TCEAL2, TCEAL6, TCF21, TCN1, TDRKH, TEC, TEK, TENM4, TFEB, TGFB1I1, TGFBR3, THBD, THBS1, THBS2, THBS4, TICRR, TIE1, TIMP2, TIMP3, TK1, TLE4, TLR1, TLR4, TMEM176A, TMEM176B, TMEM204, TMEM45A, TMPRSS4, TMT1A, TNFAIP3, TNFSF4, TNNT1, TNS1, TNS2, TNXB, TOP2A, TPD52, TPM2, TPX2, TRABD2A, TREML1, TRIM22, TRIP13, TSHZ1, TSHZ2, TSHZ3, TSPAN5, TSPAN7, TSPY2, TSPYL2, TSPYL5, TTK, TVP23A, TXLNB, TXN, TYMS, TYRO3, UBA7, UBE2C, UBE2T, UBXN11, UST, VCAM1, VGLL3, VIPR2, VIT, VRK1, VSIG4, VSTM4, VWF, WDHD1, WFS1, XAF1, XRCC2, ZBTB16, ZEB2, ZFP36, ZFP36L2, ZFPM2, ZNF12, ZNF165, ZNF275, ZNF521, ZNF646, ZNF695, ZSWIM2, ZWILCH, ZWINT, ZYG11A
Column: 1757-2215-6-61-S2.xlsx-con_cambio_lista_txt-Gene_Symbol
Caption: malignancies (both MOT and OCL) clustered together but distant of HOT and BOT (Figure **2**)  Additional file 2Table of genes expressed in ovarian samples  Click here for file

Paper: PMC3847372
